Paper: PMC9842661
Gene lists read by software from the paper's tables and supplementary files (Rummagene). Names were converted to human gene symbols, whatever the organism studied; row order is not kept.

Column: 41467_2022_35742_MOESM17_ESM.xlsx-S14_AAM-TWAS_DEG_overlap-gene_symbol; 41467_2022_35742_MOESM17_ESM.xlsx-S14_AAM-TWAS_DEG_overlap-ENSGene; 41467_2022_35742_MOESM20_ESM.xlsx-Fig_7b-gene_name
Caption: expression was higher when females were at later pubertal stages (Fig. 7b, Supplementary Data **14**)  Supplementary Data 14
Genes (26): BMAL1 C3orf38 CDIPT CENPO COG6 CTSK EEFSEC EIF4G3 GLYCTK HSPA4 MAP2K5 MAPK3 MORC2 MVP PRKAG1 QRICH1 RABGAP1L RHOA RIC8A RMDN1 SCAMP1 SLC25A29 TEX264 UBAP1 WARS1 YWHAB

Column: 41467_2022_35742_MOESM18_ESM.xlsx-S15_Astma-TWAS_DEG_overlap-gene_symbol
Caption: with asthma risk changed expression as females progressed through puberty (Fig. 7c, Supplementary Data **15**)  Supplementary Data 15
Genes (168): AAGAB ABTB1 ACIN1 AGPAT1 ALOX5 AP1S3 APBB3 APPL1 ATF6B ATG4B BAG6 C18orf54 C6orf136 CCDC117 CCDC134 CD2BP2 CDC42SE2 CEP57L1 CFAP119 CFL1 CLIC1 CLIC4 COG6 COQ10B CORO1A CRTC2 CSNK1A1 CSNK2B CTSF CUL2 CYB561D2 CYP1B1 DDX28 DDX39B DDX6 DEF6 DESI1 DHX16 DNASE1 EEFSEC EIF4G2 ETF1 EXOC6 FADS2 FAM3C FBH1 FBXL20 FBXO45 FCER1G FLOT1 FLOT2 FURIN GFI1 GGA3 GHDC GNGT2 GNL1 GPR18 GPR183 GPSM3 GUCY1B1 H2BC12 HBS1L HHEX HSPA13 HSPA1A HSPA4 HSPD1 IKZF4 IL10RB IL18R1 IL18RAP IL1R2 IL21R IL4R ILRUN IRF1 JAK2 KCTD2 KDM3B KIF1B KIF3A KLF3 KRR1 LBH LEMD2 MAPK3 ME2 MLEC MPHOSPH9 MRPS31 MSL1 NAGLU NCF4 NDUFS2 NELFE NEURL4 NMT1 NPIPA1 NR1D1 PAPOLG PCNP PGBD1 PHF23 PIK3R3 PIP4K2A PLAU PMM1 PPP1R18 PPP2R1B PRR5L PSMB8 PSMB9 PSMD5 RAB27B RABGAP1L RBBP8 RBM17 RBM26 RBM5 RERE RPS11 RRP9 RUFY2 RXRB SCRN2 SEC24C SH3BGRL3 SLC22A5 SLC39A1 SLC39A6 SLF2 SMARCA4 SRA1 SRBD1 STAT5A STAT5B STIM2 SUZ12 SYMPK TAP1 TASOR TERF1 TEX264 TGFBR1 THEMIS TIMM29 TIPARP TLR10 TNFAIP8 TNFSF4 TPCN2 TRIB3 TRIM27 UBE2Z UBXN11 VARS1 VPS52 VTA1 WDR12 WDR55 XPOT ZMAT2 ZNF227 ZNF652 ZNF683 ZSCAN12 ZSWIM8

Column: 41467_2022_35742_MOESM18_ESM.xlsx-S15_Astma-TWAS_DEG_overlap-ENSGene
Caption: with asthma risk changed expression as females progressed through puberty (Fig. 7c, Supplementary Data **15**)  Supplementary Data 15
Genes (171): AAGAB ABTB1 ACIN1 AGPAT1 ALOX5 AP1S3 APBB3 APPL1 ATF6B ATG4B BAG6 C18orf54 C6orf136 CCDC117 CCDC134 CD2BP2 CDC42SE2 CEP57L1 CFAP119 CFL1 CLIC1 CLIC4 COG6 COQ10B CORO1A CRTC2 CSNK1A1 CSNK2B CTSF CUL2 CYB561D2 CYP1B1 DDX28 DDX39B DDX6 DEF6 DESI1 DHX16 DNASE1 EEFSEC EIF4G2 ETF1 EXOC6 FADS2 FAM3C FBH1 FBXL20 FBXO45 FCER1G FLOT1 FLOT2 FURIN GFI1 GGA3 GHDC GNGT2 GNL1 GPR18 GPR183 GPSM3 GUCY1B1 GVQW3 H2BC12 HBS1L HHEX HSPA13 HSPA1A HSPA4 HSPD1 IKZF4 IL10RB IL18R1 IL18RAP IL1R2 IL21R IL4R ILRUN IRF1 JAK2 KCTD2 KDM3B KIF1B KIF3A KLF3 KRR1 LBH LEMD2 MAPK3 MARS1 ME2 MLEC MPHOSPH9 MRPS31 MSL1 NAA80 NAGLU NCF4 NDUFS2 NELFE NEURL4 NMT1 NPIPA1 NR1D1 PAPOLG PCNP PGBD1 PHF23 PIK3R3 PIP4K2A PLAU PMM1 PPP1R18 PPP2R1B PRR5L PSMB8 PSMB9 PSMD5 RAB27B RABGAP1L RBBP8 RBM17 RBM26 RBM5 RERE RPS11 RRP9 RUFY2 RXRB SCRN2 SEC24C SH3BGRL3 SLC22A5 SLC39A1 SLC39A6 SLF2 SMARCA4 SRA1 SRBD1 STAT5A STAT5B STIM2 SUZ12 SYMPK TAP1 TASOR TERF1 TEX264 TGFBR1 THEMIS TIMM29 TIPARP TLR10 TNFAIP8 TNFSF4 TPCN2 TRIB3 TRIM27 UBE2Z UBXN11 VARS1 VPS52 VTA1 WDR12 WDR55 XPOT ZMAT2 ZNF227 ZNF652 ZNF683 ZSCAN12 ZSWIM8
